Paper: PMC12453585 (part 3 of 5)
Gene lists read by software from the paper's tables and supplementary files (Rummagene). Names were converted to human gene symbols, whatever the organism studied; row order is not kept.

Column: elife-96713-supp3.xlsx-T2D_vs_ND_allcells_sc_donor-Column1
Genes (1633): ZNF350, UCP2, HARS2, MKRN2, ACOX2, CASR, LGR5, PHGDH, TRAF3IP3, AMOTL1, DUSP5, SDCBP2, ZNF619, MGAM, RDH16, MMS22L, AMBP, CD72, AGPAT4, ATF3, EFCAB12, PRC1, PLEKHA8, ACE2, SLC4A4, BPIFC, EFNA5, UBXN10, FRAS1, DHCR24, MRTFB, CDYL2, TET3, ZSWIM3, PCDHGA2, POGLUT2, PLEKHB1, KLHDC8B, SERPINA5, POLR1B, CAV2, ZNF671, SKIL, PHLDB1, BANK1, FRAT2, HECW2, DPH2, DMGDH, RRM2, OAF, ACTB, IGSF10, ZNF136, TTC9B, SLC7A2, ABCA6, MINAR1, CLDN18, KIF26B, LHFPL5, FBXO32, SLC9A5, DCT, LOXL4, CYP2C8, C1GALT1C1L, ARL11, ARMC7, TNFRSF10B, ZNF860, DLC1, REG1A, FTCDNL1, CMPK2, ZNF607, RASSF8, CRIP2, TRPM3, IGSF11, HPCAL1, RGS4, KBTBD11, MITF, PDK4, LGALS3, MFSD2A, BORA, BMPER, FGL1, MFHAS1, SHFL, NR5A2, MFAP3L, ASIC2, SERPING1, CXADR, MARCKSL1, EDA2R, CAMK4, ABCA4, CHN2, GLUL, RNF152, SLC16A2, SERPIND1, ASPH, RCL1, CALB1, TNFRSF11B, HS3ST3B1, GRIA4, RHPN2, C5, USF1, ETV7, PRG4, PLK1, HOXB2, ZNF74, GAD2, ZFP36, CLIC6, CCND1, DLL4, P2RY13, PLEKHO2, CCNB2, SLC16A10, TMEM98, ATP6V1G2, ENAH, BMAL2, CDK1, SORL1, XDH, ACSM3, PRSS37, CYP3A5, ALDH3B1, PCDHA4, GAP43, LITAF, PSAT1, RSPH4A, GPX2, TXNRD1, PPP1R18, ASF1B, SPRED1, RNASEL, G6PC2, VNN2, CENPL, CDC42EP1, GEM, KCND1, CRYM, JUN, NAALAD2, FAT3, PIGV, F3, SLC35F2, MYOF, EPHA4, FAM111A, ZNF549, MT2A, H2BC21, GP6, PAPPA2, USP31, SLC17A4, PLXDC2, HAO1, CAPG, SUV39H1, WDR31, SMG8, DET1, DPYD, DIPK1A, WEE1, SEMA3D, RAP2B, GPX3, MCM2, SYCP2, MLKL, GALNTL6, ELMO1, FGB, LRRTM4, HILPDA, RRAGD, ACTR5, ZNF510, CNNM4, TGM2, ST6GAL1, SLC8A3, TSPAN1, CEP128, ETNK1, LMCD1, RND1, BRS3, CCN1, DPYSL3, PLEKHG4, ANXA2, RGS5, ESPL1, NEMP1, CLPS, IL4R, FAM171A1, ZNF517, CTSK, EFHD1, NDRG1, MPP3, CP, CXCL2, BLM, APCDD1L, C2CD4B, INSIG1, RAI14, LRRN3, ZNF836, NDNF, BLOC1S3, ZNF691, PCSK2, TRIM39, TMEM171, DUSP6, CCDC148, INS, ANGPTL1, ZNF285, ADGRB3, SEMA4A, HEY1, WDCP, CD109, MKRN2OS, CACUL1, SGO2, SPMIP4, COL6A6, PTCHD4, SIM2, IL13RA2, ENO1, THSD7A, VIPR1, CDCA3, FLRT3, SUGCT, ZFHX4, CTSS, THAP10, SMAD9, FAM78B, SLC12A2, SLC29A3, TMEM236, KMO, ADAMTSL1, IGFLR1, CABLES2, TMEM176A, CLDN4, TPM4, ZNF711, DUS2, ARFGEF3, MGLL, H3C6, HOXB4, SLC22A17, LPXN, ARID5B, PPP1R14C, LRRC8A, SLC39A9, FAM177B, SLC9A9, DUSP1, LYPD5, PNLIPRP1, CALHM2, CNN3, SHROOM2, ZNF559, ZNF222, CFAP57, TMEM132D, DFFB, CAPN13, SLC15A1, PCDHB11, AKAP7, UNC5B, WARS1, SLC38A2, RBM24, DGKA, RAD51AP1, CFAP418, FAM161B, RUNDC3B, F7, MARCHF3, TXLNA, PATL2, ACRBP, SCGN, IGSF21, CTRB1, EGR1, TMEM229B, RASD1, ST8SIA5, SULT1C4, ELF4, ENDOD1, SLC29A1, GAD1, OSMR, STIL, LIPG, SPTSSB, RAB36, PPARG, NAV3, SPIN4, ARG1, C3orf52, PDIA2, ZWILCH, CTSV, MT1E, DNER, ADCY2, B3GNT7, LDB2, C11orf96, EBLN2, REPS2, CYP17A1, ABHD4, CA10, TACC3, CRTC3, EPHA6, ABTB3, WDHD1, ZBTB5, GUCY2C, SHISA6, SOD2, PEG10, NPNT, DCLRE1B, GNAS, ATP2C2, SLC35D4, POC1A, IFIT3, FLVCR2, ZNF527, PLCL1, GPR19, CRYGS, CPA2, ZNF14, AMMECR1L, RNASE1, ZNF682, ENOX1, ANKRD34A, FILIP1L, TGFB1I1, EPHA5, RCAN1, SEC31B, STMN2, EPAS1, AOC1, APOLD1, SLC25A37, PTGS2, PGM2, UBQLN4, TPX2, RASGRP3, ASTN1, HSP90AA1, ZNF589, LSMEM1, MASP2, GINS1, RHOH, NOVA2, NCAPG2, ZNF235, RAC2, CKS2, TECTA, TNFRSF12A, TCIM, PDX1, CD83, SAA2, DNAJC22, SPOCK1, UGT2A3, HSPA6, SERPINA1, TRAF1, SLC11A1, MOB3B, MB21D2, DKK3, CD99L2, CENPE, LBH, PDLIM1, DIPK2A, GBP3, ITGA10, CALCA, EHD2, SLC15A2, TTR, GPR82, PRKD1, CDKN2B, MLPH, F8, LURAP1L, RBPMS, APBB1IP, SPATA18, PLA2G1B, MRC1, CD36, CREB3L1, PEX5L, CDH6, C16orf54, C1orf74, FRMD5, PTHLH, TPCN2, KLHL31, F13A1, LRAT, ERBB4, OCA2, FAT4, PCDH9, ZNF41, ALKAL2, SYBU, ARHGAP27, TRAM1L1, ZNF879, SYT16, NXPH3, VAT1L, MVB12B, NKX3-1, HARBI1, ZNF565, KLF6, MIDEAS, CMTM7, HSPB1, PDK3, BCO1, ZFP3, CABLES1, MEGF11, LRFN1, PMEPA1, PEX11A, REG1B, CD24, ZNF345, CORO2A, PPFIA2, QTMAN, KNL1, NPR2, TSHR, SYTL3, ADCYAP1, ADRB2, CELA3A, RAPGEF3, ANGPTL4, SYCP3, RNASE4, PATL1, MMP16, ASB9, PPARGC1B, LAMC2, KRT40, MAP6D1, HSPA1A, ADGRL2, RPUSD4, DUSP14, RNF182, AKAP6, TMSB4X, IL32, MMP11, SMLR1, TUBB2B, DHRS3, RARRES2, EGR2, AHRR, SLC16A14, PPP2R5D, LRATD1, SLC25A35, BAG3, CTSC, EPPK1, NLRP3, PRSS1, TRIM36, ZNF689, C2, TRIM55, SPATA31H1, ZNF16, DST, ZNF385C, ZC3H12A, KCNH7, PHKA1, EFNA1, IFIT2, KLF10, PLIN1, CTSD, DPEP1, EMP3, SLC38A1, TENT5A, HENMT1, SCN7A, ZNF442, GATM, TGIF1, APOBEC3C, SPHK1, ZNF169, LAMP3, PFKFB4, ABCA9, EGFR, UBA7, NPAP1, HEPACAM2, DPP10, CDR2L, KIF21B, PCDHB13, EPDR1, ZNF211, PLK4, MAOB, TCF19, BICC1, LHX4, TRIM68, COLGALT2, ARRDC3, ZNF202, SULT1C2, TM4SF5, TMPRSS2, UGCG, ETV6, PCDH10, ZNF214, ZNF425, S100A11, KCNK16, ADAMTS6, ZNF300, PLP1, TRIM62, ELAPOR1, POPDC3, ECEL1, FNDC5, ZNF519, ZNF174, IQUB, ULBP2, SLC3A2, FRZB, NID2, ABCA1, PIK3AP1, SCARA3, ZNF596, RARG, KRT19, JPH4, NCOA7, CLDN11, RIN2, ZNF610, CYP2E1, DCLK1, ADARB1, SLC36A1, CEBPD, TOP2A, CD274, SCD, CACNB3, FFAR4, PARPBP, TAGLN, AMER3, NFIB, CDCA5, TIGD6, SLFN5, NRM, NCAPH2, TMEM255A, IFITM3, PPP1R3F, SLC43A1, C1S, ESR1, PIGW, CAP2, OPRM1, PGBD4, RNF144B, ELOVL6, GARIN1A, PCDHB7, GSTA1, ASPM, GADD45B, TSPAN6, THNSL2, HMGCS2, NEK10, CEL, ARHGAP19, ZKSCAN4, NELL2, PARS2, FOSB, USP51, EFHC2, ALOX5, LYN, ANO7, CYP2J2, EPHX3, NBPF12, CNMD, DPYSL2, MPPED2, COL18A1, OTUD3, GCNA, CHRNA10, AP4B1, ZNF669, SLC19A3, C6, MAN1C1, PDE3A, ZNF391, ZNF616, DCHS2, VIPAS39, GHRL, MYBPHL, TPM2, PAM, ANPEP, ZNF239, AGBL2, ZNF630, ZNF85, FANCG, FUT9, SGK1, SPINK1, NEFM, PPP1R1C, ZNF471, UCN3, HMOX1, SAMSN1, PLXND1, VSIG10, CTXND1, HYKK, INHBE, CSF1, ANXA3, ABHD1, ZNF420, APOL1, SYT2, SLC30A4, SHISA2, PRAG1, ABCG2, KLHL13, ZNF441, ZKSCAN5, PHF19, TSPAN13, SLC44A4, TBXA2R, NPL, CRYBA2, ZNF165, SERPINH1, ZNF774, PEX10, ELF3, ADM, NRIP3, GPR6, SYCN, DOCK8, BTG2, HLA-C, MSS51, KRT18, ZNF468, SLC2A9, CCNA2, REEP1, DEPP1, ACTG1, MYC, SHC3, ASB13, MND1, DNM3, GP2, POU2F2, OAS1, SLC2A1, TUBA1A, ID2, PRSS23, CDCA4, DUSP4, KLHL11, ZFP92, TIMP1, PITPNC1, ZNF75D, EPM2A, PENK, RAD51, RIMS1, RGS2, SH3BP4, HLA-DMA, ZNF343, CELA3B, FGF13, TAF4B, KRT8, SULF2, BHLHE40, MID2, NHS, ADAMTS5, LRP4, VAV3, HSPA5, OXTR, ANO5, CAPN5, FOS, MTUS1, PEMT, ZNF134, ZNF266, LRRK2, HSPA8, SLC30A8, CX3CL1, AMER2, ACTA1, KCNQ3, ENTPD3, AHNAK, KLHDC8A, TBC1D24, USH2A, ZFP69B, ZNF485, MEI4, ZNF256, ZWINT, BEST3, HS3ST3A1, ZNF470, TP53I11, ACP3, ZNF180, CLDN10, TC2N, LGALS4, CD22, GCNT3, AURKA, CUZD1, SLC4A11, TMEM81, MYL12A, RAB23, AKAP12, NRP1, KCNN3, CDKN1C, SYNE2, ZC4H2, SAMD13, FAM162B, ZNF850, TTLL6, TMC5, TRIM32, SYNDIG1L, CELA2A, GABRG2, TRIL, MAD2L1, ASGR1, POPDC2, FGF9, SEMA3A, DDIAS, PAQR8, C2CD2, SERPINB9, PAX6, LTB4R, HIF1A, IGFBP5, SDK2, THSD1, GHSR, SERPINE2, OGN, C9orf43, CARTPT, TGFBR1, LAD1, MX2, GPR176, CCDC102B, PLTP, UNC5C, APLF, DLK1, QPCT, AQP3, ECT2, RANBP17, CPM, ZNF816, PCSK1, TMEM154, AMIGO2, PRPH2, TUBB1, GPM6B, SERTAD4, TCF7L2, VSTM2A, SLC7A11, CA9, VSNL1, HPGD, CRACD, RMI1, DUSP19, GSTA4, SOCS3, PLOD1, PDE4B, ZNF491, THBD, MYD88, FPGT-TNNI3K, SLC5A11, GBP2, PLAUR, GPAM, NEU3, TRAIP, ANKS4B, HES1, GPNMB, EDN3, RTL10, ONECUT2, SSPN, EXPH5, C1orf198, CTH, PMAIP1, VGF, LGI1, PLAU, NUAK1, ATP8A2, PON2, GPR171, PPM1E, ZNF443, CLEC2D, IAPP, CALU, PRKCQ, SYNGR4, B4GALNT1, MSN, KCNAB1, KCNB1, HBEGF, NFKBIZ, CCDC81, ITIH5, CCDC40, FANCB, AZGP1, STARD9, TLDC2, URB2, CYYR1, ZNF550, ZNF615, NAB2, GMPR, TSSK4, ANO6, STOM, SLC35B4, CCL28, CFI, LGALS1, CDC6, ATOH8, CCDC184, STEAP1, PNLIPRP2, KIF23, ANXA4, SYNDIG1, TAGLN3, CXCL1, ZNF823, ALDH1A1, PEX12, CTRC, SMIM24, ERFE, SNX11, ITGA5, AOC2, MECOM, LEAP2, MUC1, PGS1, KRT17, CPA1, KRT7, FTO, CSMD1, ZNF304, CPE, SYTL5, PCSK1N, IQSEC3, SH2D3C, SHC4, IFITM2, AMDHD1, LHFPL2, BCL2A1, SAT1, PLCE1, TRIM5, RGL1, RIBC1, SPTBN1, TDRKH, FXYD3, CTSH, CENPF, GPBAR1, PDGFB, ERO1B, MUC3A, SGCD, CLIC4, PTGFR, CLIC5, MUC13, MFSD6L, C6orf62, NFIL3, SHANK2, DOK3, ZNF792, CCNB3, TRIM45, MKRN3, DSN1, CORIN, DEF6, GJB1, CD9, MYO1E, SLC16A6, HRK, SIRT4, ZFP36L1, HK1, BMP2, DNAH2, KCNG3, FAIM2, SYNPO2, CLCN2, COL6A1, CHAC1, DEFB1, KBTBD2, PTP4A3, ARRDC4, C1orf162, SLCO3A1, CPB1, VWC2L, ZNF185, MEP1B, JAK3, H4C8, MFAP3, SEC14L1, ITGA6, PPP1R15A, LCN2, GALNT18, ZNF614, ZBTB26, LRRC20, ZNF132, TSPAN8, PTGFRN, GRM3, INSR, TMEM45B, NDRG4, TRAM2, CEMIP, ZNF501, CCDC170, ADM2, NUP62CL, NUAK2, ALPK1, VIM, IL1R2, IGSF1, AKR1C1, MDFIC, SHISAL1, ZNF79, ZBED8, TGFBR3, SSUH2, NEUROD1, GRM1, NT5E, RGS7BP, ST8SIA4, FBXO43, PSG4, MMP7, ZNF841, NGFR, ICAM1, TYSND1, KLF5, APBB3, CHGB, HNMT, SERPINB8, PRR11, PRKCA, CIMAP1C, SLC25A34, ZKSCAN2, PON1, RET, DNA2, PLIN2, GSN, LIPT2, SHCBP1, LIN7A, SYT9, TMPPE, ZNF30, CFTR, RNF24, ZFY, ZNF613, ST3GAL1, TMEM176B, KLK1, SLC10A5, NAMPT, RSAD2, SLC2A12, ARC, SPRY1, SPAG5, FGF5, CCNB1, LDHA, IGFBP3, SHISAL2B, SGIP1, VTN, CD74, CDCA8, TXNIP, CCDC38, GAL, C3, LIAT1, ZNF77, CRHBP, PTPRZ1, MYOZ1, LSM11, ZNF547, CASP7, SPRY4, ZFP1, MAJIN, RAMP1, PEX11B, SHANK3, PFKFB3, SKAP1, ALDOA, GPR34, BCHE, ZNF546, HFE, NR1D1, NNMT, BMP1, MYOM1, MYL12B, CNR1, VASN, REG3A, RIPK4, CREB5, TTC5, TUBB6, ZNF577, CASP12, PPP1R3C, RFPL2, PHLDA1, COL27A1, UACA, ZNF436, KCTD21, JAG1, KBTBD8, DTX4, FCMR, DDO, BMP5, LEPR, PIK3C2G, FGF1, LRRC19, BRCA1, ID1, PGBD1, FAT1, KCTD16, ID3, KCNA3, CADM1, TPH1, EPB41L3, ZSCAN9, CHML, ANKRD45, DOCK10, NTRK2, HLA-E, PLEKHH1, ASB4, MREG, BRCA2, NEK2, POU5F2, SLC24A2, NEXMIF, ACTC1, SOX11, BACE2, DHRS2, CTF1, IQGAP2, MS4A8, TMPRSS11A, DYNLT2, PYGO1, POLA2, TMSB15A, PTEN, MYH9, DACH2, CD59, KLHL41, HLA-B, XBP1, SHMT1, CCDC9B, REG3G, PLK2, IL20RB, PRSS3, TMEM97, CDKN1A, CXCL16, TMEM37, OLFM4, AKAP19, IBA57, SEPTIN4, BTBD19, TTC39C, FMO4, ITGA2, TCF4, GRAP2, RBP4, ANKRD36C, GRM6, SEMA6D, AASS, PTGER3, RHEX, S100A16, FEN1, TAS2R4, APLN, FANCE, LAMB3, DOCK4, NDRG2, TSPAN5, PPP2R2B, SPHKAP, CAMK1G, ZNF81, CMTM3, SCG2, P2RY1, ADA2, GAPDH, PAPSS2, CMYA5, PCDHGB3, GDF15, CDH19, TMSB10, IGFBP7, RGS6, SLC5A8, ZNF783, PDZK1IP1, TACSTD2, RGS16, E2F1, MAFB, FAM171B, TM4SF1, C3orf70, GCH1, PANX1, APOBEC2, GPR63, ITGB8, RAB7B, ZKSCAN3, KCNMB4, ZFP62, TLR5, PRKG2, PKD1L1, BUB1, SEMA4F, F5, CALD1, VANGL2, SLC17A6, ANKRD34C, NEDD9, FTL, ESR2, AOX1, NUDT11, HECA, TPM1, CRH, TENM1, FST, DHX35, STON1, IL5RA, PXYLP1, SLC26A4, FN1, PCDHGA7, FHIT, EEF2, SERPINA3, EGR3, TNFAIP2, SLC14A1, PPP1R1A, NT5DC3, CTSB, RHEBL1, BAAT, ARL4C, ZFP28, ZSCAN22, BIRC3, MCM7, LGI2, NCAPH, SLC35F1, KCNAB3, SLC44A2, PNLIP, SORCS1, YWHAZ, MYH3, ASXL3, PANK1, GLS, PKD2L2, NIBAN1, APEX2, NYNRIN, STK17B, BDKRB2, ANKRD30B, FGA, ZNF594, WNT3, MID1, CDKN3, NLE1, UGDH, B3GALT2, SPP1, STS, DNMBP, PNP, TNFAIP3, ART4, ZNF233, NIM1K, POU2AF2, CENPO, PDLIM3, KIF11, FEV, CALCB, OXGR1, SLC16A13, RAB31, SLC6A19, ALK, CPVL, ESRP2, EZH2, DAB1, ZNF133, NPY, NNAT, AHR, ZNF124, ARHGAP6, RDH12, TRANK1, LOXL3, SLC43A3, TBC1D31, TFPI, PARP16, NR0B1, GBP1, HERPUD1, DOCK5, SCN2A, NUSAP1, DDAH1, SUSD5, HTRA1, ZNF267, CLSPN, TGIF2, SYTL2, BNIP2, PRSS2, ZNF502, ZNF597, TTK, LDHB, MMP14, JUP, AKR1C3, PTCD2, CA12, SST, ZNF155, DPP6, TBXAS1, ZNF234, STC2, NUPR1, TSPAN15, HADH, EHD3, SH3KBP1, ZSWIM4, C8orf48, CHODL, MAP1B, ZNF572, SCRT2, ANXA5, KCNH8, PTGDR2, MAST3, SMAD3, MOCS1, C17orf78, HSPA1L, SPAG6, CRB1, ZNF440, ZNF275, UCHL1, SAMD10, FHL2, GNG4, ERBB3, GRHL3, FASTKD5, ZNF416, IL18R1, PKNOX2, PCP4, NEURL3, ACCS, SMOX, FHDC1, CCDC141, KLHL34, ZNF845, G0S2, NTNG1, INSC, TCF24, OVGP1, PFKFB2, GABRA3, WFDC2, TRIB3, ABCC3, NQO1, GC, PTTG1, SDR42E1, RHOU, TMEM158, S100A6, COLGALT1, ZNF385B, CDCP1, HMMR, TINAGL1, IGSF6, PEAK1, INPP5D, SDC4, SH3PXD2B, TAS2R14, DCX, MCC, C1orf216, ZNF280B, ZNF138, LIN9, TNS1, FLNA, CD44, BARD1, STEAP3, CFAP61, FUT1, SFTPA1, OMG, KLF9, PTPRN, MACIR, FN3KRP, CNTNAP2, CTRB2, SPMIP6, OPCML, NRG3, ZNF17, ZSCAN25, ANGPTL3, COL4A2, PCOLCE, CLP1, EEF1AKMT3, ITGA1, REG4, ZNF624, ANLN, C18orf54, LAMB4, GSDMB, TPPP3, AIF1, ZIM2, IRAG2, TCEAL7, LANCL3, TPST2, S100A10, PCDHB15, ZNF112, FERMT3, SCG5, JUNB, ZNF268, TF, LCMT2, GULP1, ZSCAN5A, ULBP1, EYA1, COL9A2, HPX, ZIK1, RASSF6, CDH18, MAFA, AMPH, TOE1, DUOX2, ZBTB39, TBX19, PLS3, BEND6, CLU, HAAO, HIP1, ARL4D, SERPINA6, ZNF57, B3GALT1, CXCL8, ZNF70, ZNF225, GATB, TGFBR2, ZNF221, DCAF4L1, VMP1, SPOCK2, FBP1, SH2B3, IGFBP4, SARNP, RAB38, INHBA, MELK, SLC40A1, BTN3A1, ZNF18

Column: elife-96713-supp3.xlsx-T2D_vs_ND_beta_cells_sc_donor-Gene_symbol
Genes (1091): MINAR1, KCNG3, IL13RA2, ST8SIA4, GPR34, SYTL3, SGO2, TOP2A, ECT2, ARID5B, ULBP1, SHFL, ZNF836, ZNF256, ELAPOR1, ANKRD34C, ZFP2, CORIN, ZMYND12, ZNF443, PTCD2, FRZB, ANXA5, SNX11, AMMECR1L, ZNF425, ESR2, GP6, ARHGAP25, ELOVL6, AGBL2, ARL4C, C5AR1, ETNK1, INSIG1, RGS4, MAN1C1, SYCP3, SST, UNC5D, TMEM74, NAALAD2, ZNF285, PSAT1, GLP1R, DDAH1, NOVA2, SMAD9, ZDHHC23, SHISAL1, ACTRT3, NR0B1, CNMD, PAPSS2, CALD1, CCDC40, AHR, CAMK1G, PGBD4, DHRS2, MAD2L1, ZNF559, KIF26B, INSC, SYNGR4, TRIB3, ZNF823, MYH3, FHIT, SHE, LTB4R, MFSD6L, PRSS23, MCM2, ZNF502, FRAS1, SIRT4, H2BC21, HILPDA, FAM171A1, MGAM, THSD7A, APLN, SPATA31H1, USH2A, TXNIP, ELF3, KIF2C, SLC8A3, CDCA8, PLK1, VGF, ASPH, ACSM3, ANO7, PPP1R1C, LRRTM3, CDH6, SOX9, ZNF549, CFI, CMPK2, ULBP2, ARRDC3, SLC25A35, ZNF350, CTF1, SYT16, PTCHD4, PDGFB, THSD1, CRACD, AMER2, ZNF689, GSDMB, HS6ST2, MYOZ1, SDC4, OCA2, ZNF57, SOX4, MID1, RAB3B, MPP3, MSS51, RIBC1, SIM2, ZFP37, BNIP2, LMO3, PKD2L2, FAT1, CYYR1, PGS1, GRHL3, MFAP3L, KCNMB4, STEAP3, SLC35D4, SERPINE2, TDRD12, GALNT18, HCN1, KBTBD2, SSPN, SUV39H1, FMO4, TGFBR1, ZNF879, GHSR, LYPD5, BANK1, CCDC15, SYCP2, IQUB, FAM177B, ACTR5, MEI4, RIPOR2, RUNDC3B, IGSF1, RASSF6, SLCO3A1, ZNF468, PRG4, SHISAL2B, NXPH3, GPR19, CPS1, DKK3, PTPRN, ZNF136, SLC30A8, GNAS, KCNH8, GPNMB, BEND6, ANGPTL1, CHODL, RET, GAD1, ZNF471, ZFP28, ZC4H2, DOCK10, SPX, GUCY1A2, TMEM97, JPH4, AQP3, ABHD1, MPPED2, CEBPD, MYL12A, FBXO43, SORL1, ZNF614, ZNF547, BRCA1, DSN1, ZFP69B, H3C6, CFAP57, SCRT2, SHISA6, ZFHX4, SHROOM2, KCTD16, ZNF268, NWD1, DUSP19, ZSCAN25, FPGT-TNNI3K, GPR171, SOCS3, TNFRSF11B, FRMPD4, MAFA, HARS2, FBXO32, VWC2L, DNM3, ZNF133, CHGA, CALU, DDO, WDR31, SLC38A2, AKAP3, PDK4, ACTB, PIGV, LOXL3, GPR6, ZMAT4, TMEM154, EPB41L3, ERFE, RRM2, PTGS2, TBC1D31, TAS2R14, MIDEAS, ERMN, SEC31B, PLEKHG4, CHRNA10, FAS, DCT, PPY, NUDT10, ZIK1, XBP1, ENO1, PLCL1, GNG4, DLL4, TACC3, CXADR, GPX2, GINS1, KCNA3, XDH, ATP8A2, RNF152, CORO2A, MAJIN, KLHDC8B, NLRP3, ELMO1, NPR2, CCNB3, CAMK1D, ID3, PCSK1N, IGSF6, ATOH8, INS, CAMK4, KLHL41, SGCD, TSPAN1, SCN2A, ITM2A, PITPNC1, ZNF596, AHNAK2, KIF23, MCC, ASB4, SLC15A2, ZFP1, PTTG1, PON2, CPNE5, EHD3, ZNF343, GUCY2C, DUS2, APEX2, MARVELD1, BEST3, ZNF79, TCF19, DST, TGFBR3, PDLIM1, ZNF572, KIF11, TIMP2, LAMP3, PTGDR2, TOE1, PIANP, SLC16A13, CYP2C8, SH2D3C, ZNF841, LURAP1L, ITIH5, RSPH4A, ZNF77, KCTD21, TTC9B, LHFPL5, IGFLR1, DGKB, SEMA3A, ZNF138, SAMD13, EGR3, OTUD3, POU5F2, FUT9, MAP6D1, NHLH2, IL20RB, PRKCQ, HIF1A, DACH2, RAB31, CSMD1, C1GALT1C1L, PEMT, SOX7, RIPK4, VSIG10, COLGALT2, TMBIM1, ZNF16, HFE, ACTG1, EFHC2, QTMAN, ZNF134, NBPF12, DNAI1, RTL10, SLC24A2, SEMA4F, G6PC2, NUP62CL, PAM, ADA2, WNT3, SAMD9, SLC40A1, WDCP, FTCDNL1, TIGD6, WDHD1, MFAP3, TDRKH, PEX10, ZNF519, ZNF74, C8orf48, SLC9A9, PRPH2, HIP1, RASSF8, PEX11A, ZNF850, CHGB, HSD17B13, PRTG, CDKN3, CASR, CD99L2, PARP16, VTN, WSCD2, CDKN1A, DUSP1, RANBP17, PLXND1, GSN, ZNF691, TAGLN3, PRKAR2B, ANGPTL3, TUBA1A, ST8SIA5, TRIM68, CAPN5, FASTKD5, GPR63, CAP2, BMPER, STIL, CDKN1C, ASGR1, EFEMP1, RNF182, ENPP2, SLC4A11, TRIM45, MT1X, KBTBD8, ZKSCAN4, BACE2, ZNF235, LAMB4, CRPPA, ABCA1, CTSB, EXPH5, SYT2, NUSAP1, CNGA3, TYRP1, ID2, ZSCAN22, LRFN5, LIN7A, BTG2, DPH2, SLC17A6, HSP90AA1, OGN, FUT1, TMEM176A, SPATA18, GPAM, TTLL6, B4GALNT1, KBTBD11, ZNF470, CTH, PCSK2, SYNM, SPMIP6, ZNF792, CLP1, TSHR, NRG3, EPAS1, LDHB, NEFM, PHF19, GSTA4, PGM2, ACTA1, EPHA5, ZNF132, GAP43, RGS6, PLK2, DUSP4, TNS1, SEPTIN4, PLP1, CHRNA3, ASB9, PALMD, PTGFRN, ESPL1, EDN3, AKAP5, COL6A6, BMP5, ZKSCAN3, C1orf162, NFKBIA, ZNF416, NR1D1, OMG, TNFSF4, PEX12, AGR2, ENOX1, DNAJC22, NT5DC3, INSR, MYBPHL, IGSF21, FAM78B, ZNF436, TSPAN5, RDH16, MYD88, ID1, ZNF221, UCN3, RDH12, F8, SPP1, NPY, ZNF774, CENPL, SCD, TMEM81, ZNF202, SCG2, ZWILCH, NTNG1, ZNF670, MPZL3, ZNF597, ACRBP, NIM1K, SLC11A1, ZFP90, LRRN3, ZNF234, HECA, JUN, ZSCAN5A, HMMR, AGO1, PLEKHB1, MKRN2OS, LITAF, MND1, SLC9A5, EPDR1, GLS, CNTNAP2, ZNF14, MTUS1, CD9, ANO5, TTC5, NCAPG2, ZNF225, C1orf216, RMI1, ADGRB3, AMPH, HAAO, PCP4, PTP4A3, NCAPH, CACUL1, TMEM169, F7, KCNK16, NFIL3, PYGO1, OAS1, EDA2R, H4C5, CCBE1, KLF6, RUNX2, ZNF613, SKIL, SLC16A2, PPP2R5D, ITGA10, TNFRSF12A, KCNE4, ARHGAP19, CDCA3, ZNF501, SYT1, DNER, PPP1R15A, TPM1, LRRK2, FTO, RNASEL, OPCML, DIPK2A, NPAP1, TYSND1, SPRY4, GRM3, HERPUD1, LRAT, ASIC2, TAF4B, ZFP3, PPP1R16B, HARBI1, LRFN1, CCND1, YWHAZ, HAND2, C1orf198, CCDC38, GABRA3, PCDHB7, TF, CRB1, ANKRD45, CFAP418, CYP2J2, RGS2, NUAK1, SLC1A3, CADM1, ZNF112, SKAP1, ZBED8, USP51, SPIN4, CD22, S100A11, GRIN2A, ZKSCAN5, MDFIC, ZNF75D, GMPR, PRSS37, HEPACAM2, DUSP5, DPP6, ALOX5, SLC16A14, C1orf74, PANK1, PCSK6, HSPA1L, HSPA8, B3GALT5, CD274, P2RY13, PCDHGA7, NEUROD1, BRINP1, STON1, ATF3, PCDHGA2, HADH, SUSD5, ZBTB39, ZNF577, SLC25A34, ZNF630, PTGFR, RBP4, LEPR, PDE4B, FANCG, TFCP2L1, NEMP1, LGI1, FFAR4, SYNE2, UBXN10, PLA2G4A, CDC6, PARPBP, SPTBN1, DLK1, RASGRF2, NAV3, CASP12, SV2B, MT1E, UGDH, C5, DGKA, C9orf43, TSPAN13, MDH1B, CDH18, ATP6V1G2, PLCG2, APLF, COLGALT1, CTSV, NLRP2, TMEM229B, PCK1, ESR1, FCMR, MYOM1, ZNF155, CDH19, PFKFB4, GCH1, ZNF845, EEF2, ZNF610, RGL1, LRRTM4, RAB36, SEMA6D, NDRG1, SOX11, SCML4, DCLK1, PEX11B, PRC1, LSM11, ZNF550, ALK, UGCG, ALDOA, BPIFC, TMEM37, GLUL, SLC22A17, TXLNA, TRIM39, ARFGEF3, TMEM132D, ZNF180, ZNF594, NOS3, PANX1, GRM1, ZNF18, CABLES1, SSUH2, ZNF589, TUBB1, UNC5C, KCNN3, CRYM, CMYA5, BLOC1S3, PLEKHA8, FRMD5, ZNF404, ZNF420, NCAPH2, CALCA, DNAH2, C3orf70, CD24, DPYSL2, GABRG2, OXGR1, ZNF615, ZNF816, NLE1, CRYGS, PGBD1, PEAK1, SFTPA1, NCAPG, CCDC148, GADD45B, LIPT2, ENDOD1, SLC10A5, ZNF211, PIGW, KCNQ3, AOC2, NUDT11, PLPP4, HSPA5, IFIT1, ETV6, ZNF546, AHRR, ARL4D, MACIR, MCM6, PCDHA4, ZNF30, CCDC184, SLC25A37, DYNLT2, POLR1B, TCF4, KRT40, CPE, EPM2A, ATP2C2, ZNF233, CRTC3, NAMPT, ART4, LGI2, EEF1AKMT3, SLC35F1, APBB3, TRAM1L1, SYBU, ADM, NFATC2, AMIGO2, ZBTB5, ENAH, PPP1R3C, DET1, ZNF391, SHC3, LEAP2, ZNF85, VAT1L, ACE2, ARG1, INHBA, RCL1, RAD51AP1, TRIM32, VMP1, GDNF, HRK, DCLRE1B, SDK2, CRYBA2, SERTAD4, DEF6, KLHL31, GALNTL6, ZNF385B, ZNF485, SCG5, BAG3, DIPK1A, CCNB1, KLHDC8A, CYP17A1, ZNF783, SHMT1, DCX, FN3KRP, GEN1, PDE3A, IGFBP5, WARS1, ZNF682, SOCS2, HSPA1A, IGFBP4, TMPPE, PFKFB2, NRP2, APBB1IP, SLC3A2, SAT1, FAM161B, C18orf54, SLC29A1, UNC5B, ARHGEF15, PLEKHH1, ADH6, FTL, PARS2, FOSB, SGIP1, PLOD1, CENPU, UCHL1, ADAMTS5, SLC35B4, MEGF11, GPM6A, HSPA6, DDIAS, DRD2, ADD2, JUNB, TBXAS1, REPS2, ZNF239, ADCYAP1, HLA-E, ZNF81, TAS2R4, EFHD1, TXNRD1, AMDHD1, CCNA2, SEC14L1, KCND1, TBX19, SLC2A3, ZNF624, VAV3, AKAP6, MOCS1, GAPDH, FRAT2, KLHL34, ARL11, ZNF266, TRPM3, DNMBP, GRIA4, RAB23, SULF2, SLC2A2, FAM171B, SLC16A10, MKRN2, SCGN, NEXMIF, SLC2A12, CLIC6, PKNOX2, SYT9, TRAIP, P2RY1, ZNF165, GARIN1A, FEN1, WFDC2, TENT5A, CALCB, RBM24, CFAP61, AGT, PEG10, ARC, MAP1B, NYNRIN, ACP3, LRP4, SLC30A4, RIN2, POGLUT2, HYKK, AMER3, ZNF174, ALDH1A1, ZNF517, NNAT, TTC39C, STOM, ZNF616, TGM2, RGS7BP, IRX3, HPGD, TBC1D24, SARNP, PCDHGB3, ADAMTSL1, SPAG5, UCP2, BUB1, LSMEM1, AKAP12, ENTPD3, PDX1, CAPN13, ZNF275, TMTC1, NDRG4, ABCC8, BHLHE40, ANXA2, CLIC5, ZNF222, MSN, S100A6, TMEM158, EFNA5, SLC16A6, RNF144B, TNFAIP8, TECTA, HENMT1, DEPP1, NEK10, ZNF441, ARMC7, RAPGEF3, TMEM176B, STARD9, CD59, LMCD1, IAPP, LCMT2, ZNF214, TPH1, HLA-C, ITGA1, DUSP14, PATL1, KLF9, ECEL1, TRIM62, ALOX5AP, ZNF527, ZNF711, THBD, CABLES2, CD83, PCDH10, IGSF11, PCDH7, LPAR6, ZNF300, CLDN4, EBLN2, RRAGD, C6orf62, AP4B1, PAX4, PPM1E, COL27A1, RIMS1, ST6GAL1, PXYLP1, CALB1, ZNF385C, SDR42E1, OTOGL, RASD1, SLC12A2, PTX3, CNTNAP5, PIK3C2G, VIPAS39, MAFB, NGFR, IL5RA, SLC3A1, ADGRA1, TUBB2B, CD72, ATP13A4, POPDC2, RGS16, PRKCA, MASP2, ZNF41, NOXRED1, GATB, ANKRD34A, CRIP2, AURKA, MREG, USP6, CDCP1, THAP10, NELL2, SLC39A9, ZBTB26, C2CD4B, CIMAP1C, MMS22L, FAT4, ESRP2, DAB1, ZNF619, EGR1, ZNF607, PRSS16, APOBEC2, TIMP1, GAD2, MAST3, C16orf54, EMP3, GEM, SPAG6, FOS, HMOX1, MFHAS1, MELK, ZNF491, PPP1R1A, DFFB, ZNF251, INHBE, TRANK1, PCSK1, PCDH9, ZNF345, ZFP62, REEP1, KCNB1, RPUSD4, ZIM2, PDK3, SOD2, TCF7L2, ZKSCAN2, CTSD, ERO1B
